Paper: PMC4106909
Gene lists read by software from the paper's tables and supplementary files (Rummagene). Names were converted to human gene symbols, whatever the organism studied; row order is not kept.

Column: 1559-0275-11-30.pdf-2-Gene
Genes (43): A1BG, A2M, ACTB, ACTN1, ACTN4, AFM, AHSG, AK2, ANXA1, ANXA11, ANXA2, ANXA3, ANXA5, APEH, APOD, APOH, ASAH1, BASP1, C3, C4A, C8G, CALML3, CAPN1, CAT, CD44, CD55, CDH1, CFH, CHIT1, CP, CSTB, CTSB, CTSD, CTSG, CYCS, ENO1, GOT1, GOT2, HSPA5, RPS16, SERPINA1, YWHAE, YWHAZ

Column: 1559-0275-11-30.pdf-3-DPP4
Genes (37): ALDOA, EEF1A1, EEF1G, EZR, FCGBP, FGB, FGG, FN1, FTH1, FTL, GAPDH, GGCT, GLUL, GSN, GSR, GSS, H4C1, HBA1, HBB, HEBP2, HP, HPX, HRG, HSPA8, HSPB1, IVL, JCHAIN, KRT1, KRT10, KRT13, KRT14, KRT19, KRT2, KRT4, LGALS3BP, NPC2, STOM

Column: 1559-0275-11-30.pdf-4-KRT5
Genes (42): AHNAK, BPIFB1, CAPG, KNG1, KRT6A, LCN2, LCP1, LMNA, LRG1, LTF, LYPD3, MPO, MSN, MUC16, MUC5AC, MUC5B, MYH9, NSFL1C, P4HB, PDIA3, PDIA4, PFN1, PGAM1, PIGR, PLG, PPIB, PPL, PRDX1, PRDX2, PRDX5, PRDX6, PSMA1, PSMA3, PSMA4, PSMA5, PSMA6, PSMB1, PSMB4, PSMB6, PSMB8, SERPINB1, SERPING1

Column: 1559-0275-11-30.pdf-5-PDIA6
Genes (22): ALB, AZGP1, GC, IQGAP1, PARK7, PKM, QSOX1, S100A8, S100A9, SELENBP1, SERPINB6, SOD1, TALDO1, TF, TKT, TPI1, TXN, VAT1, VCL, VCP, VIM, VTN
